Paper: PMC11011353
Gene lists read by software from the paper's tables and supplementary files (Rummagene). Names were converted to human gene symbols, whatever the organism studied; row order is not kept.

Column: ijms-25-03684.nxml-Table_1-Gene_ID
Genes (20): ANG ASH1L COMMD9 CTSZ CYGB EHD4 HSPA13 MTMR10 MYLK NDUFB7 PRCP RPL23 SEPTIN6 SERPINA1 SPTBN4 SUMO3 TNXB TOLLIP UFL1 UQCRH
